Paper: PMC3484248
Gene lists read by software from the paper's tables and supplementary files (Rummagene). Names were converted to human gene symbols, whatever the organism studied; row order is not kept.

Column: NIHMS371007-supplement-2.pdf-3-Unnamed_0
Caption: levels and N stage are strongly correlated with overall patient survival (p < 0.05) (**Table S2**)
Genes (39): H2BC5, IFIT2, SOD2, CCL5, SLC15A3, IFITM1, OAS2, OASL, BST2, SAMD9, HMOX1, H2AC20, ISG15, IFIT1, IFIH1, IFNL1, IFI27, HELZ2, OAS1, CXCL8, PARP9, ISG20, IFIT3, H2AC18, HERC5, CX3CL1, PARP12, TTC9B, H2AC19, IRF9, NEURL3, MX1, IFI6, VGF, UBE2L6, IFNL2, GDF15, XAF1, IRF7

Column: NIHMS371007-supplement-2.pdf-4-ABCB6
Caption: levels and N stage are strongly correlated with overall patient survival (p < 0.05) (**Table S2**)
Genes (48): ACLY, ANO6, ATP2B4, CCNYL1, AKTIP, CA8, ARL14, ARMCX5, CAPN12, CD44, CCDC32, ALDH1A3, ALG13, ADD3, CCM2L, CASP4, ADARB1, ACACA, ATF3, ATG4A, ADAR, ASPH, AMD1, CCL20, BCAS4, ABHD2, ARHGEF7, CDKN1A, B2M, FAAP20, ABHD11, BCL6, CSTPP1, CASP1, APOL3, AHNAK, CHDH, CDK6, BTBD3, CERK, XXYLT1, CALML4, CATSPER2, BAZ2B, ACOT7, CREBRF, CDKN2D, ACCS

Column: NIHMS371007-supplement-2.pdf-5-OAS1
Caption: levels and N stage are strongly correlated with overall patient survival (p < 0.05) (**Table S2**)
Genes (53): SRPK2, SMARCD1, SPAG9, POFUT1, RASA1, SSTR2, PEMT, DROSHA, PLSCR1, SLC67A1, DENND2B, SYP, RNF145, SPAST, SLC36A1, PFN2, SOX4, SMAD5, RTN3, PLEKHM1, TCIRG1, PAIP2, PNMA3, RHOU, RAB5B, SP1, SP100, SLC7A11, SYT11, TAF12, OAS2, RHEB, RAB3IL1, RAP1GAP, PCDH7, SF3B4, PTBP2, SLC44A2, PARP14, SPHK1, SP110, PBX3, OPN3, SLC30A5, RPS6KB1, SLC12A2, STX11, RIPPLY2, SLFN11, POLDIP3, HACD3, PPP2R2B, PLAGL2
